Source: Rummagene, which extracts columns of genes from supplementary tables. Genes are given as human symbols even where the study used another organism, and not in the table's order.

Genes (5): SOD1, CAT, NQO1, HMOX1, GAPDH
Column: 43141_2023_Article_482.nxml--Genes
Caption: erythroid 2-related factor 2 (Nrf2), catalase (CAT), superoxide dismutase (SOD), glutathione peroxidase (GPx), heme oxygenase-**1**  Primers used for real-time quantitative PCRGAPDHReverseNrf2CATSODGPx1HO-1NQO1

Paper: PMC9989080
